Gene lists read by software from the paper's tables and supplementary files (Rummagene). Names were converted to human gene symbols, whatever the organism studied; row order is not kept.

Genes (5): C12orf57 C4A C6 C7 C9
Column: 41598_2025_Article_7503.nxml-Table_1-Carbon_atoms

Paper: PMC12215884
